Paper: PMC9052479
Gene lists read by software from the paper's tables and supplementary files (Rummagene). Names were converted to human gene symbols, whatever the organism studied; row order is not kept.

Column: 12935_2022_2589_MOESM8_ESM.xlsx-Venn-251_Seq_DEGs
Caption: data on EMT-related genes and ChIP-seq annotated targets can be found in Additional file **8**  Additional file 8: Table S7 The sequencing data on EMT-related genes and ChIP-seq annotated targets
Genes (462): IZUMO3, GSPT1, IFI6, CYB5R5, OAS1, ESF1, SPX, CHKA, ARHGAP5, CEND1, NINL, NT5DC3, IFIT1, LRRTM2, RAB39B, SBSPON, NCEH1, RAB33A, TMTC3, MARCHF1, VIP, ABCG2, KLHDC7B, SFRP4, PIANP, GBP3, LIN7A, LRRCC1, SH2B2, FUT1, IFI44L, CRKL, TMEM158, SKIC3, KRT19, WNT7B, S100P, AMOTL1, NEURL3, ADAMTS6, IFI27, SYNGR3, COL17A1, UXS1, GPR85, ZNF658, CSN1S1, NEDD4, NME5, TMEM200B, FAM133A, CREB5, SHANK3, NR1D1, RGS16, KIAA0040, DDX60L, CERS1, CHI3L2, LY6E, ADRB2, WWC1, MOB3B, BRSK1, RAP2A, COLQ, EVI2A, ISG20, HSPA1A, PRTN3, HELZ2, ENDOD1, CSF1, HES4, INHBE, GPR39, DDIT3, DPP4, CSF2, NSRP1, TEX11, FIBCD1, IL1A, MARS2, NALF1, RPUSD4, ZNF260, KIF21B, ARNT2, TERT, IFITM3, EZR, S100B, IL32, ZNRF2, PGAM4, EGR1, DRAXIN, MAGEA12, FAIM2, MFHAS1, CXCL2, KCNMA1, LIPH, CHAC1, SLC15A3, BLZF1, CDH5, UNC13D, MX2, ESPN, IFITM2, OLFML2B, CDHR5, TNFAIP6, CEP290, CMPK2, WNT3, JSRP1, PITPNM3, IL6R, NEURL1B, SLC38A3, PFKFB2, AKAP9, CES1, FGF21, CDK5R1, FES, KCNH2, IL4R, PEAR1, CATSPERE, CCL5, PARD6G, CCL20, TNFRSF14, BTF3L4, KCNK2, LRRN1, SIX1, PCDH9, OSR2, RNF19B, SLC18A2, SH3TC2, VEGFC, SLC36A1, GRAP2, ACKR3, ATXN3, HSH2D, CYP51A1, RASSF9, PARP10, CTDSPL, ATF3, CENPE, NT5E, LRRC73, BST2, IL23A, AFAP1L2, ATOH8, KNDC1, CITED2, ATP1B2, KCNN1, CTSH, PPARGC1B, HAS3, ZNF25, PROC, CLHC1, GLDN, EVI2B, XKR4, F2RL2, SCRG1, EFHD1, NTRK3, HOXA6, TMEM198, MT-ND6, SEMA5A, BGN, ZNF92, MYLK2, C10orf90, FOXF1, CEP112, IFIT3, GSKIP, HPS4, CCPG1, RHEBL1, C5orf46, TMEM59L, SERPINI1, AK9, ST3GAL5, EHF, CDH15, LBH, PTPRN, LRRIQ1, IFI44, BAIAP3, DGAT2, LHX1, GIMAP2, CDH11, DUSP15, LDHD, CEP162, ELF3, NANOS1, KCNT2, ATP8B1, IFI35, FOXA1, CXCL3, UBE2L6, HAP1, ISG15, ABRAXAS1, PILRB, GPRC5C, DCHS2, BATF2, KCNJ11, CCDC82, OPLAH, SMIM10, PRDM16, PLA2G4C, MREG, BEAN1, IFIT5, UACA, MT-ATP8, NXPH4, SHC4, FAM131C, CXCL10, THSD1, TNFSF18, OAS3, TMEM156, KCNJ8, CXCL11, ANO9, ASS1, ALG5, ZNF747, SCNN1A, IER3IP1, PGBD5, LTF, KYNU, FSBP, CCDC102B, SLC30A3, OASL, ACHE, NHLRC4, SASS6, LIMD1, FOXI1, MAP9, ANKRD30B, TNF, NRTN, GLI1, CCDC186, PDZK1IP1, RCOR2, COXFA4L2, FOXS1, PDE4B, SPNS3, SACK1D, CCDC150, POLK, FUS, EPS8L1, ETV4, ETV7, SYCE3, KCTD9, TRAM2, ABHD17C, IFIH1, KRT13, CXCL8, NECAB2, MCM4, RIPOR2, KRT15, SGCG, RUNX1T1, SLC43A1, DSC2, GAS1, MGP, SAMD9, SPAG17, IFITM1, TUBB4A, UCN2, FGFR2, KRT32, PCSK4, ECM2, CCDC80, KMO, PCSK1N, FAM171A1, GPNMB, SERPINF2, RSAD2, CABLES1, THEMIS2, HLA-B, NUPR1, HERC5, MT-ND1, DMKN, NGF, ANKRD33B, APOL3, REC8, GUCA1B, STEAP3, HSD17B4, THBS1, SCN3A, GBP5, LIG4, PRR5L, YPEL4, CFAP95, IFT74, GABRG1, ENTPD8, EMID1, RIGI, CERK, OLAH, LRRC10B, CYP26B1, FABP4, OTOGL, IL6, TCEA3, SCG2, TM4SF20, TGFBR3L, BEND5, ADGRA2, PSMB9, ZNF488, OAS2, FBLL1, DTX3L, IER3, TRPM3, MX1, INAVA, PLN, RAB11FIP4, DMGDH, ZNF185, HSPA1B, DDX60, MPHOSPH9, CSTA, BMP4, GABRE, CWF19L2, DNAAF8, SAMD9L, SMIM45, SYT5, PTGER1, CFAP298, ADAMTS14, TMEM229B, GABRQ, AHRR, CEP152, TNFSF4, MAP1A, IFT80, LPAR6, PSD, NOSTRIN, PLEKHH2, ZNF441, GP1BA, SPINK1, CNN1, TAF5L, SOCS1, CFH, DHFR, GPD2, BICDL1, COL7A1, LGALS9, FILIP1, LITAF, SRPK3, TCIM, FAM117A, DNAJC12, CD177, DMBT1, ZNF146, IFNB1, USP53, TRIB3, GPR37, IFIT2, TNFSF15, HOXC6, SHFL, SLITRK6, CPA4, TYRP1, ARL14EPL, C11orf87, TLE2, IFI16, PTPRU, OLFM2, ITGBL1, LACTB, KANK3, ANGPT1, KLHL13, RTP4, N4BP2, ADAP1, KISS1R, ALDH1L2, RCHY1, SESN2, KCTD4, CEP295, FHDC1, DACT1, S1PR3, HERC6, DHX58, CFHR1, FGF22, FAM168B, FRMD3, SLC12A7, CIMAP1B, BIRC3

Column: 12935_2022_2589_MOESM8_ESM.xlsx-U251_HOXC6KD_EMTgenes-Unnamed_0
Caption: data on EMT-related genes and ChIP-seq annotated targets can be found in Additional file **8**  Additional file 8: Table S7 The sequencing data on EMT-related genes and ChIP-seq annotated targets
Genes (186): IL6, CDH6, FERMT2, RGS4, VIM, BMP1, FAP, SPP1, ITGA5, SGCD, LOX, SAT1, TGFB1, COL7A1, ENO2, SFRP4, ELN, P3H1, LOXL2, SERPINE2, CALD1, SPARC, TGM2, COL1A2, MMP3, COL4A2, FBN1, VCAN, TGFBR3, FUCA1, POSTN, TNC, FN1, CRLF1, THY1, SLIT3, ITGAV, TIMP3, CTHRC1, ITGB1, GAS1, ANPEP, HOXC6, NTM, PMP22, EFEMP2, CAPG, COL6A3, TNFRSF11B, ACTA2, MSX1, ABI3BP, FBN2, DAB2, ID2, MMP1, IGFBP3, PLOD1, COL4A1, FBLN1, IGFBP2, SPOCK1, NNMT, COL16A1, CCN2, PRRX1, MMP2, IL15, IL32, VCAM1, PLOD2, QSOX1, CALU, DKK1, MEST, FLNA, FBLN5, VEGFA, NID2, MYL9, CD59, LOXL1, ECM1, PDGFRB, EDIL3, COLGALT1, SERPINE1, COL8A2, CXCL8, COL5A1, VEGFC, FBLN2, MMP14, BDNF, THBS2, CCN1, TPM4, PTX3, CD44, DPYSL3, COPA, PLAUR, NT5E, COL1A1, CAP2, GPC1, TIMP1, MCM7, SERPINH1, CADM1, DST, GLIPR1, MGP, INHBA, SGCB, SFRP1, IGFBP4, TNFAIP3, SLC6A8, BASP1, FZD8, LUM, FSTL3, ITGB5, COL5A2, LAMA1, COL6A2, GPX7, PVR, MATN3, MFAP5, CDH11, ECM2, MAGEE1, SGCG, EMP3, PTHLH, SDC1, APLP1, TPM1, PCOLCE2, SNAI2, GEM, SLIT2, GADD45B, CDH2, COL11A1, MYLK, ITGB3, RHOB, GADD45A, ADAM12, GJA1, TAGLN, TNFRSF12A, COL12A1, ITGA2, PLOD3, COL5A3, PFN2, THBS1, SNTB1, JUN, FSTL1, LAMC1, LAMA2, HTRA1, PPIB, OXTR, FGF2, LAMC2, BGN, TGFBI, SCG2, MATN2, PMEPA1, WNT5A, PDLIM4, SDC4, LRP1, PCOLCE, FAS, LGALS1, WIPF1, TPM2, NOTCH2

Column: 12935_2022_2589_MOESM8_ESM.xlsx-U251_HOXC6KD_ChIP-seq_annotated-CHIPSeq_Targets
Caption: data on EMT-related genes and ChIP-seq annotated targets can be found in Additional file **8**  Additional file 8: Table S7 The sequencing data on EMT-related genes and ChIP-seq annotated targets
Genes (86): ATP1B2, SLC43A1, CDH5, CEP112, FGF22, F2RL2, LIPH, KCNMA1, NTRK3, TMEM59L, ADAP1, SYT5, ACHE, THBS1, FOXI1, KIF21B, UACA, CERS1, SERPINF2, ISG20, AHRR, ZNF92, HAP1, KLHDC7B, DGAT2, PTPRU, KCNH2, SIX1, HSH2D, HSD17B4, IL6, GPRC5C, UCN2, WNT7B, LRRN1, NXPH4, KRT32, SAMD9, TERT, C10orf90, RSAD2, TNFSF4, SLC18A2, HELZ2, ETV7, FAM131C, FES, LRRTM2, SH2B2, CERK, MFHAS1, KCNJ11, SLC12A7, TNFRSF14, DRAXIN, WNT3, SPAG17, ADGRA2, SERPINI1, SACK1D, NEURL1B, NGF, ZNRF2, CHAC1, PDZK1IP1, KNDC1, LGALS9, UNC13D, SLC15A3, DUSP15, HSPA1A, DPP4, ESPN, PRDM16, ADAMTS6, RAB11FIP4, CES1, RTP4, ELF3, PPARGC1B, PTPRN, MARS2, FOXS1, CYP26B1, PITPNM3, ZNF488

Column: 12935_2022_2589_MOESM4_ESM.docx-0-Unnamed_0
Caption: between HOXC6 and some important immune checkpoint proteins, including PD-L1, PD-1, IDO, TDO, B7-H3, CTLA-**4**  Additional file 4: Table S3 The detailed correlations of HOXC6 expression levels with the mentioned immune checkpoints
Genes (21): TNFSF14, CD96, PDCD1LG2, TNFRSF14, ICOS, CD276, TNFRSF18, TIGIT, BTLA, ICOSLG, BTN3A1, IDO1, CTLA4, CD160, PVR, CD28, CD274, CEACAM1, CD86, CD80, LGALS9
